Paper: PMC8379183 (part 4 of 7)
Source: Rummagene, which extracts columns of genes from supplementary tables. Genes are given as human symbols even where the study used another organism, and not in the table's order.

Column: 41467_2021_25326_MOESM7_ESM.xlsx-min_3_of_4_peaks-Nearest_Ensembl
Caption: It has previously been reported that SALL**4**  Supplementary Data 4
Genes (1525): RHOU, PDE8A, TMTC2, VAPB, PRRG4, DACT1, GABRB1, TNC, ATE1, CSRNP2, RUNX1, CUEDC1, PTHLH, LONRF2, RCAN1, KLHL38, ELL, CCSER1, MYO10, HRNR, POU2F1, SPTBN1, GLS, BCKDHB, MTHFS, ZFAND6, FAM228A, NECAB1, SLC28A3, PELO, SGK3, SORL1, ULK4, GARIN2, PALS1, ACO1, BTBD3, MROH9, APLNR, ANKRD46, CDK5R1, ATP5F1C, UNC13C, ZAP70, SEMA6D, ANKRD44, TIAM2, SULT1B1, FBXO32, TMEFF2, ATXN7, GPBP1, AIM2, PSMB2, DSP, TFG, LYST, FGFBP2, ATL2, DST, AGA, MAP3K13, CIMIP6, CTNNA1, CBLB, ERCC6, AGMO, CHRM5, TBC1D19, CSRNP1, ZNF365, ARL4C, NR5A2, PAPSS2, MYO18B, SLC35F5, COLGALT2, SEMA3D, TGFBRAP1, DPYSL3, USF3, RGS4, PCDH15, SLC13A1, MTERF1, TMTC1, NAA30, MAPK6, ATXN1, SPC25, TEX47, GPR150, MAPK8, FNTA, HNRNPL, CMTM7, CCN3, TEX14, ZCCHC7, PPP1R3A, MAP4, TNFSF4, PON3, LYPD5, DAB2, CCN5, SLC1A4, SPRY2, C9orf85, VPS13B, UAP1, TYW5, PLPP4, RNF144A, GMDS, ABCA13, COL4A1, FOXN2, MYRIP, CDCA7, TMOD1, ALDH3B2, MDGA1, EXOC2, EGR2, PCMTD1, DAPK1, ERP27, RAB28, NRIP1, CNR1, MITF, SH3YL1, CTNNB1, ANGPT1, MME, GALNT5, STEAP4, ANKRD28, ZSWIM2, TNFAIP3, SPINK5, IGF2BP2, ILKAP, RAD54B, RYK, HDAC9, DEPTOR, ATRNL1, PDP1, TYW2, SPCS3, PIK3CA, HECW2, AKT3, XRCC5, ADAMTSL1, CHD1, SPAG9, SLTM, SCCPDH, ABCB10, RGS6, GAB2, DAZL, KRTAP2-2, WDFY1, ABCC4, ALKBH3, CEACAM1, NPFFR1, SORCS1, ARID4A, ARHGAP42, PI15, LHFPL2, SWT1, C1orf21, PRKAR1A, PRTG, DGKI, TES, INTU, THADA, PYGL, IMMP2L, TRIM9, CARD18, DIS3L2, USP34, MAP4K4, RHBDD1, FAM222B, ADCY8, PELI1, ADAM23, MORC3, KRTAP24-1, TGS1, DCBLD2, MIMS1, EXOC6B, AGAP1, CD180, CD28, NAMPT, ZNF326, RABGAP1L, LRRC4C, VTA1, SPAAR, SCG2, RB1CC1, ICE1, CCDC190, CFAP251, CDC7, AOC1, PINX1, CD2AP, ANXA1, STK3, TRMT11, FIGN, HTR1F, PPP2R2B, MZT1, HEMK2, SMIM30, HAS2, GNAT3, GORAB, PRKD1, ARL5A, ARHGAP29, TMEM196, MAP1LC3C, VMP1, DYRK1A, DACH1, NEUROD1, RAPGEF4, PPFIBP1, PXMP4, SLC22A23, CTNNA3, TNIK, RBMS1, PPP1R3C, KIF13B, DLD, KCNIP4, CDADC1, ANXA2, AKAP9, GPM6A, TYR, P2RY1, HTR2A, ASZ1, SP1, SGCE, ZFYVE1, FAF1, SNTN, PLCL2, DMAC1, PCDH9, ATOH1, EHBP1, KRT37, WDR70, MINDY4, SEMA3E, BCAR3, RAD23B, SH3GLB1, PCMT1, XKR9, VDAC1, RARB, TMEM178B, PTPRQ, LRRFIP2, LEMD3, BBS5, RFC5, ZC3H12C, EMC2, TEAD1, CD83, CCL25, OXR1, SLC38A9, RAB38, RNF43, CILK1, ETNPPL, CTSC, ZBTB20, LSM14A, KLHL24, SOX2, SRPK2, ROS1, SH3BP5, RPS6KC1, CCDC71L, THBS2, PRELID2, C9orf57, MED19, KCNV2, ENOPH1, GPRC5B, TOGARAM1, CCDC148, ECHDC3, TIAM1, ADHFE1, ABHD6, SPOCK1, IL16, ST7, NSMAF, NRXN3, RASSF10, LAMP3, PARP8, CDKAL1, APPBP2, SLC25A26, CYSLTR2, ANO10, TAF1B, DSTYK, ITPRID2, TMEM47, MOCS2, ZFYVE16, DPP4, GDNF, UBAC2, NLRP10, HMGCR, LMO1, NHSL1, CXCL8, FOXP1, MRPL13, PPP1CC, TNFSF18, OR9G1, RALGPS2, OXSM, RTP4, ZFAND5, NFATC2, JPH1, P3H2, COBLL1, GHSR, FTMT, ROBO1, DHRS9, LDB2, FAM133B, VGLL4, MOXD1, ZNF385D, KCNC2, NBEA, STT3B, FCGR2A, TRIB2, PSD3, NDUFV2, SOSTDC1, WWP1, ABL2, MLPH, UNC5C, SH2B2, TRPM3, UPP2, ZNF860, SUCLG2, KCNJ2, SNX10, RASAL2, LOXL2, SLC40A1, ATAD2, DAB1, EFEMP1, MMADHC, GMPR, C10orf67, CSNK1G1, ACTL7B, ASH2L, SMCO3, ZNF608, PLA2G4A, ETNK1, SH3GL2, UXS1, BTF3L4, ACP6, ACYP2, MTPN, HTR1B, HSF2, LRRIQ1, MACROD2, PDE4D, KLLN, PLXNA2, GTF2H5, MRPL33, SPAG17, MMP8, CACNA2D1, NSMCE2, MACF1, ACTBL2, PLK2, THSD7B, SCN11A, TMC1, TMPRSS11B, CBR4, ZBTB24, NR1I2, TNIP3, SPHKAP, EYA1, CDH18, C1GALT1, FRS2, RTP3, CPED1, CSNK1G3, SCFD2, MGAT4C, SYCE1L, RCAN2, EIF3E, CUX1, ARID5B, MREG, MYH15, TEX2, GFPT1, CNKSR3, SNX7, OC90, PGM1, HPGD, ARHGEF28, ADO, RIMS2, RASSF9, LDHAL6B, SEM1, EPHA7, KHDRBS3, LRRC40, GATA6, PTPRK, TYMS, FASLG, VAV3, TBX15, FYB1, INPP4B, BEST3, PLPP1, CACNA1E, UBE2U, CPPED1, EFL1, NCOA1, TMEM200C, ATXN7L1, MAP2K2, SEPTIN10, ADTRP, INCENP, GTPBP1, PBX3, CFLAR, CXCL1, CIMIP1, SMIM20, PTCHD4, THOC1, KRTAP2-3, PACS1, S100A10, LAMA2, DNM3, CD109, PRKAB2, RRM1, CENPK, PHOX2A, CCDC73, CADPS, GPHN, VPS26C, TMED8, OR2AE1, PDE4B, MICAL3, E2F5, NKAIN2, MAP9, DIRAS3, IRF4, SKA2, PAIP2B, ASTE1, PUM2, ERCC6L2, SLC6A20, BCAP29, TARS3, RFX8, ST6GAL1, GEN1, ZC3H11D, SETMAR, RPL10L, HSD17B3, RAB2A, BCL2A1, PDE5A, PLD4, OTP, CFAP20DC, OGFRL1, TMEM207, LOC400499, RALY, SNAI2, TMC3, FBXO7, FARP2, NME1-NME2, FNDC3B, SOWAHC, HNRNPC, UGT2B10, MYB, GPATCH2, TRIM2, LRR1, NRG1, TLE1, GRB14, RBM33, DUSP14, DPT, TMEM87B, YWHAQ, PID1, SPATA16, BCAS1, CDH11, RBMS3, TRIQK, ANKRD50, GKN1, MYO3B, MPP4, MLLT3, PPP2R1B, ISL1, OTOGL, TUBD1, RPS6KA5, CNST, TANC1, SPDYA, E2F7, CACNB2, CERS3, TRIM55, HHAT, CAP2, DDX42, PLEKHS1, B3GALT1, NAV3, RNF217, SNRNP48, BNC2, HMHB1, CDK6, ETV1, CWC22, RASGRP3, STXBP1, CCN1, PRDM14, EPM2A, CDC42EP3, TMX4, ABCG8, PPDPFL, KIF13A, HMCN1, INSIG2, RFTN1, IFI16, DCN, PFDN4, NR3C1, FAR2, FHIT, CXCL6, VDAC2, AKAP12, ITPR2, PADI4, ARRB1, PPP1R17, PPP4R2, CHSY3, BCAS3, C10orf90, LNX2, YIPF4, BSPRY, TRPS1, JARID2, LMO7, USP13, SSR3, PDGFC, MSRB2, RAB27B, C7, DEPDC1B, CDH5, NUDT9, TMEM215, KAT2B, CALCRL, TGDS, ATG7, MAST2, PRKCE, DCLK1, RP1, FAM124B, LMNTD1, BTRC, ADGRL4, SLC4A3, NDUFA5, SNTB1, LAMC1, ZFHX4, FAM50B, OR10AD1, AASS, TMED10, HUS1B, MMP16, SAMD9L, CACNA1D, MFHAS1, PPARGC1A, NCALD, PHLDB2, CMAS, PARVA, UTP25, AK2, MNAT1, ADAM12, ARK2C, SSUH2, NAT8, PPP4R3C, TJP1, DYNC1I1, LIMS1, NRP2, SOAT1, TCIM, VGLL3, FSD1L, PTPRZ1, PGPEP1L, CPB1, SGK1, FLT1, HIPK2, RNF182, CCDC152, TSEN15, PURG, GOLM2, PYM1, FTO, GPR37, FAM78B, GLIS3, NSUN3, C4BPA, COL21A1, EDNRB, MYF6, GET3, XRCC4, KCNJ13, UTP20, HTR7, ART4, RAD51B, ACTR3, TWIST1, NHLRC1, AKIRIN2, MSH4, TMEM131, NCOA7, PDE11A, LRRC70, GARRE1, APBA1, DESI2, ADRA1B, IQCM, MGST2, FAM3C, ZHX1, PTPRG, UBB, KRCC1, MTUS1, SIPA1L2, IFT70B, NMI, MED9, MXI1, ANK3, ALDH7A1, TGFB2, SLC10A6, ADAMTS17, TMEM38B, DIP2B, PLA2R1, ATIC, FAM177A1, ZNF592, OXCT1, KDM4C, ARMC9, LRRTM4, CTSO, MAP1B, SYNE1, MAGEB17, TLNRD1, ALKAL1, AFG2A, PSAT1, EFR3A, GREM2, ANP32B, NREP, TMEM131L, VCF1, PHAF1, TCF7L2, KIF14, MEF2A, GPAT3, KAT6B, ZBTB10, MCHR2, ZNF280B, PLEKHF2, CLASP2, GPR22, MAPK1, MDFIC2, GALNT1, CDH9, NEDD4L, PON1, PDZRN3, SCN7A, FOXC1, ARHGAP15, TLX3, ADAMTS9, LRRCC1, MEGF9, PNKP, DNAH14, RPS29, SRBD1, SUGCT, CRPPA, SIRT5, TNNT2, CENPW, NAALADL2, HPS5, DENND1B, PIK3R1, FAM117B, IQUB, EXOC6, MAP4K3, MAB21L1, CD226, APBA2, PRKACB, SPRED2, ATP2B4, SLC30A10, CD247, CBFB, SEL1L2, DAAM1, MET, TEK, WIPI1, MTHFD1L, SOX4, SLAMF1, ST3GAL6, SIK3, NPR3, DENND2A, GADL1, ARHGAP31, EML6, NCF2, LRP6, LIMD1, ADAM9, DOCK10, COPS8, LAYN, TMEM171, GBE1, AKR1E2, KCTD3, TAAR1, DCAF4L2, SLCO5A1, CRB1, CPQ, DAPL1, NTAQ1, OSBP, DISP1, CLIP4, CRISPLD1, STRADB, DNAJA4, ABI1, DTNB, USP24, CAPZA1, DYNC2LI1, SLC2A2, ATL1, ITGA4, TCF7L1, DUSP6, TNXB, TCTN1, STK39, RSPO3, PDK4, GRAMD1B, C8orf48, RPL21, DUSP10, TRPM8, AGO3, SAMHD1, AAK1, AK5, KNOP1, LEKR1, PTPRO, PAM, SLC26A4, BTBD1, NRP1, STRAP, PDE7B, ENKUR, ROR1, OPTC, CNGB3, PRSS23, STH, TAB2, GRIK2, N4BP1, CCDC171, EPB41L3, OVCH1, SIK2, CEP57L1, SPIDR, COL5A2, SPEF2, PHACTR1, SCN1A, ZNF385B, FZD1, MFSD6, TMEM184C, MED27, ENAH, TNFRSF19, FTCDNL1, MTRF1, POU5F2, CACHD1, AGPAT4, PRRC1, LARP4B, SPP2, BBS12, VIT, ABRA, ACP7, SYT1, ITGAM, GDAP1, LRRN3, TET2, SH3RF2, CALM2, SDCBP, ATOX1, SYTL5, PRDM1, MEGF10, FAM76B, ERVFRD-1, PAG1, FNIP1, LPAR6, SLC16A7, ATG4B, PPP1R9A, KCNS2, ZCCHC9, RPE, PRUNE2, MC3R, TXNRD1, NEMP2, ALDH1A1, GRAMD2B, OMD, ARHGEF3, RSU1, TSPYL5, OTOR, KLF9, TOP2B, MRPL22, ABCA1, OR5K2, SHH, PLEKHG1, XIRP2, NTMT2, SLC10A2, LHX9, KCNH7, CADM2, PLSCR5, LAMB4, STK24, TYRP1, GRM3, TM4SF20, SLC16A4, HELB, SMC5, LRP12, RETREG3, PPM1B, TLL1, AVPR1A, FBXO11, JCAD, THUMPD2, ECT2, NUP35, SYDE2, CIT, MYL11, FHIP1A, FCHSD2, STMND1, IPCEF1, WNT2, LHX2, GDAP2, PPP3CB, CKS1B, HIVEP2, RCHY1, CEP295NL, CDK5RAP2, PLEKHA5, CLIP1, CNIH3, SRFBP1, NAA35, RNF175, SCARB2, SLC6A15, ANKFY1, SERPINE2, ID2, SH2D1B, CTH, CNTN6, GUCY1B1, BNIP3L, ATXN7L3B, CAPZA2, LRIG3, MRPS30, EPS15, GTF2F2, MBNL2, ANXA3, KLHL41, FBXO15, PRR16, VIP, ZC3H11B, FRMD5, P2RX7, POU1F1, SYT4, KCTD8, RXRG, ZFPM2, CSGALNACT1, DISC1, GSDMC, TNFRSF11A, SHISA2, ZZZ3, DPH6, QTMAN, MRPS28, LBR, RCL1, BANK1, CEP350, EDIL3, C1orf198, TOM1L1, CHST11, ZNF462, BET1, CGN, DCSTAMP, PLEKHM3, QPCT, NPHP4, ZNF280D, GC, GCA, RBBP5, QDPR, BEND3, CCNL1, CHAC2, TSC22D1, URI1, SEMA3A, CD36, EFCAB5, GALNT2, RAD54L2, GALNT13, PPTC7, ZNF654, CDK17, EDEM3, H2BC15, TMEM178A, KLHL29, IL1RAP, ZCCHC8, TECRL, NCOA2, RAPGEF2, ELOC, TAC1, NMBR, ASF1A, STMN2, WDR72, NOL11, XKR4, LRP1B, ADAMTS3, KRR1, STOML1, SLC5A12, SEMA3C, POPDC3, KCNA5, AGPS, TRIM42, NKAIN3, PJVK, NUCB2, BCAT1, CLASP1, MYLIP, HBS1L, SGMS1, LYRM4, CD200, CAMK2D, SGCD, UGT2B7, TTL, SLC7A14, CDKN3, ROCK1, MATN2, SERPINI1, ELK4, CEP68, EOMES, TGFA, SLC35G2, TLK1, NYAP2, TRIB1, LARS2, RPA3, PARD3B, RGS20, NHEJ1, RAB3B, TCTA, SYNPR, DLC1, VAMP4, PCGF5, KCMF1, MICU1, CPS1, FLRT3, CLDN24, PPP1R42, OR7A5, SLC39A8, CSRP2, HAPSTR1, SLAIN1, PEG10, GAB4, FNDC3A, SND1, TTC39B, SLC8A1, B3GALT2, PRP4K, DAG1, MKLN1, CLINT1, ARHGEF26, GDA, KCNH8, PIK3CB, CAMKMT, SACK1B, IQCF3, FAM13A, DCLK3, GAS2, ADSS2, ST6GALNAC2, NLN, ZFP36L1, EYA3, FDFT1, MAPRE3, SPATA31D1, KCNS3, WASL, SHTN1, MAD2L1, AHR, SLC10A1, TMOD2, CD55, DYNAP, GCNT2, HSD17B12, FMN1, RGS5, CDH8, DROSHA, ZNF704, C11orf91, ZSCAN21, C4orf54, CMSS1, ASB4, ATP2C1, MYPN, SVIL, RGS1, TMEM161B, SOX5, CENPX, ST6GALNAC3, CYB561, MMP7, DCLRE1C, BMPR1B, DUSP22, FMNL2, ARHGAP12, TPD52, APOA1, AGPAT1, NEDD9, ZFYVE28, ACVR1, LRRC75A, COL14A1, PLSCR1, C5orf46, PDGFRA, ZIC4, BCL2, NRXN1, TRAK2, TMEM67, ABCB4, STAM2, CLDN14, GLI3, CELF2, ATG13, PMFBP1, SLC35G1, MTX2, MPND, KCNN2, KLF4, C1orf105, TENT5A, DMD, PREP, DNAJB4, ASB7, COL11A1, LCP1, RAP2A, GNRH1, HINT1, DMRTA1, SLC25A13, MYOZ2, COL13A1, SLITRK1, SKIC8, FRMD4B, TMEM135, VWC2L, DTWD1, RAP2B, CHAMP1, ARMC1, SLC4A4, RDH14, BCL2L13, ASCL4, COL8A1, MAP2, GPD1L, CRP, CDH19, GABRB2, SHROOM1, CSTF2T, PCDH10, TMEM17, CSN3, TGFBR2, ANXA5, FERMT2, CLDN23, CYRIB, COL1A2, RUNX1T1, LPL, ADGRL2, CHAF1B, CORO1C, PTN, COL4A6, MOGAT1, APLP2, UGT8, ANK2, RHOQ, BMP6, PGM2L1, KIAA2013, YTHDF3, AASDH, LINGO2, PLD1, GRIP1, HFM1, STARD13, NRSN1, TRIT1, HNMT, CA8, TBC1D9, EPHA3, CUBN, PPP1R21, MS4A2, DUT, TRIL, MED30, LIMA1, RAD1, FST, SEC63, IL1R2, CLDN8, MPZL1, TSPYL6, LPP, RIMS1, ENPP3, XPO4, USH2A, OSR1, NOS1AP, EPB41L5, CGGBP1, SMYD3, ITGA6, BCL9, ANKS1B, IL15, DCAF1, FRZB, ARL4A, SULT1C4, NEDD4, AFF3, SESN1, VRK2, DCT, MARCHF4, MFAP3L, SOX6, RAB11A, RGS17, NTM, TRAF3IP2, CHSY1, XYLB, TRAM1L1, ZNF827, FSHR, COL25A1, CAMK4, SLC30A1, CEP43, KIFAP3, SH3KBP1, ATP8B4, PPP1R2B, SCN9A, ESRRG, MYBL1, COL19A1, HECTD2, AKAP6, GSTA3, IYD, DTNBP1, RAB3GAP2, PRAG1, ITGB5, RHOJ, PRG4, SLC2A8, CYTIP, CECR2, MAPKAPK2, TUT7, MTMR4, HAAO, OPN5, EMSY, SAMD5, SLITRK6, RPS6KA3, GTF2A1L, DGKB, BICD1, RGPD1, B4GALT5, ITGB1, SNX13, GRB2, FHL2, MARCHF3, CHD7, ARSJ, TMX3, FIS1, ALG10, FAM217A, MDGA2, BPNT2, RFPL4B, WWTR1, ME3, FAM168A, MOK, SPATA13, UBASH3B, LYPLAL1, GRIN3A, UGP2, CASS4, CD244, ABLIM1, COL6A3, STAT4, RC3H1, TANC2, FMN2, CLXN, ALCAM, TEX35, FAP, MGLL, PLEKHG7, TRHR, RGMB, HERC3, CDH2, RPS10, TMCC2, MTMR6, KANK1, CDYL, STAU2, LRATD2, LRP2BP, SORBS1, RNF125, SLC4A7, OSGIN2, CENPU, BPTF, CNTF, GADD45A, MEF2C, FGF12, NCAM1, EVI5, PALM2AKAP2, USP6NL, CDKN2B, FSCB, DSC3, ARID1B, ATP6V0A4, FGF7, CHN1, KRIT1, ABCB5, DENND1A, CTLA4, RELT, COMMD1, TEKT3, SUMF1, MOB1B, FGF14, POT1, FBXO4, LRRD1, FABP5, PBRM1, RFTN2, RAB32, RBPJ, PTEN, ARID3B, C6orf118, TANK, PARD3, CDIN1

Column: 41467_2021_25326_MOESM7_ESM.xlsx-min_3_of_4_peaks-Gene_Name
Caption: It has previously been reported that SALL**4**  Supplementary Data 4
Genes (1525): ITGB1, PIK3CA, TMEM178A, DACT1, ATOX1, CLINT1, CNIH3, COL19A1, TOP2B, CLXN, SLC30A1, ADGRL4, GMDS, CD244, ATG7, CDH8, SPHKAP, RAD23B, LOC400499, E2F7, NME1-NME2, GPATCH2, SEC63, CAPZA2, APBA2, LDHAL6B, MAD2L1, TRIM55, SPTBN1, SPATA16, RCHY1, FAF1, ELK4, ZFP36L1, CDH9, LPAR6, CHSY3, SLC8A1, TRMT11, PPP1R42, RXRG, STRAP, CNKSR3, SPAG9, TLK1, RAB38, PCDH15, SGK1, IYD, IMMP2L, NRP1, ABLIM1, PGM2L1, ZNF280D, TECRL, STEAP4, THSD7B, ANK3, LAMB4, NSMAF, NCOA1, HNMT, CARD18, LARS2, LINGO2, SLC39A8, ITPR2, GATA6, VCF1, CEP350, C10orf67, CAPZA1, CHSY1, MAPK1, MAPRE3, SPATA13, SEM1, GABRB2, CEP68, LRP1B, STXBP1, NOS1AP, STRADB, UNC5C, ACVR1, SYDE2, COL13A1, PPP1R3A, DCLRE1C, TUBD1, RASAL2, SLC6A15, GUCY1B1, TLNRD1, LRATD2, TSPYL5, FAM50B, KLHL29, MAGEB17, CHAF1B, KCTD3, MET, OTP, PLD1, GRB14, ZBTB20, TNFRSF19, MTHFD1L, NSUN3, BPNT2, KIAA2013, STK39, TET2, CDKN3, CAMK2D, MYH15, ZNF654, ZFAND5, FBXO32, HINT1, PRAG1, PSMB2, TMEM47, KCNS2, PLD4, ITGA4, XIRP2, PDE11A, GTF2H5, RFTN2, RPS6KA3, PRELID2, LRRFIP2, B4GALT5, PLPP4, NRG1, SPP2, TNNT2, CCDC73, TMX3, CDK5R1, IPCEF1, FAM3C, GDAP1, DNM3, TCF7L1, PTPRZ1, RPL10L, AGMO, MCHR2, SSR3, MED27, PRTG, SDCBP, MYLIP, ITGB5, ATP2C1, DYNC2LI1, CPQ, ARID4A, RBM33, IRF4, IQCF3, ARID5B, NRP2, TBC1D9, MTPN, CEP57L1, HTR7, CDK5RAP2, CDYL, RGS6, VMP1, HSD17B12, UXS1, MAPKAPK2, TMEM200C, DAB2, ACYP2, PDGFRA, KAT2B, TRIB1, CAMKMT, PLEKHF2, FAM124B, EFR3A, DPP4, SKA2, FZD1, TGDS, APPBP2, ITPRID2, TCIM, TCTA, MDGA2, CIMIP1, MYB, PHAF1, GPRC5B, SH3KBP1, ROR1, MPP4, WWTR1, PON3, BCAR3, MRPL33, SIK3, EPB41L3, TRIT1, RPS6KA5, VWC2L, DEPTOR, EHBP1, KIF14, PHACTR1, ZNF385D, TANK, C1orf198, DPYSL3, CCN5, SRPK2, SYT4, ABCC4, PDE4B, RFTN1, OSBP, FNTA, NHLRC1, NEDD4L, SLC13A1, CD28, PLPP1, DMRTA1, SGMS1, NLN, CHAC2, SNTN, PRKACB, BTBD1, VIT, C11orf91, FSCB, ZNF365, EFCAB5, TOGARAM1, ATOH1, ZZZ3, DIRAS3, CFAP251, BCAT1, SCN9A, TMCC2, GREM2, CBFB, HFM1, PACS1, HNRNPC, LNX2, CTSO, CUX1, SLC4A3, FOXP1, ZNF592, BICD1, SYNPR, TBX15, LMO7, TGFBR2, ZCCHC8, SLC26A4, RFPL4B, FABP5, SLC5A12, HPS5, DCAF4L2, MTX2, ASZ1, ADGRL2, ARHGAP42, YWHAQ, AKAP12, MSRB2, NCOA2, TAF1B, NTMT2, KIFAP3, CYSLTR2, CSGALNACT1, PRUNE2, GPHN, SULT1B1, DSTYK, ALDH3B2, WIPI1, BPTF, HSF2, KHDRBS3, ADAMTS9, CYB561, GRB2, VGLL3, GADD45A, ITGAM, SLC25A13, NR3C1, MAPK8, ZFYVE16, RGMB, SPAAR, OTOGL, HIVEP2, GLI3, BNIP3L, SLC4A7, CTNNB1, PRDM14, AHR, TLL1, SNX13, NFATC2, MOXD1, BEND3, LPP, CDIN1, ZAP70, SNX7, ALDH7A1, TMC3, FGF12, CASS4, DUSP6, IL15, FMN2, TMEM17, CDK17, PTCHD4, KAT6B, ZSWIM2, MFAP3L, LIMD1, CLDN8, GPBP1, NPHP4, GAB4, RGPD1, FDFT1, RPA3, ATRNL1, ZC3H11D, SPDYA, SEMA3E, LHX9, KRIT1, PFDN4, PXMP4, DCT, SIPA1L2, USP6NL, DCN, SHTN1, OPTC, CA8, FAP, CSRNP2, MOGAT1, SMCO3, ME3, ID2, AFF3, BCAS1, GARRE1, ERCC6, PAIP2B, PPP3CB, CDH5, TAAR1, NAV3, TMEM184C, NKAIN2, KIF13B, YTHDF3, GCA, LARP4B, KNOP1, CD109, ADO, MARCHF4, SLC25A26, DLC1, ABCA1, ATP2B4, ATE1, BNC2, BET1, PLA2G4A, TUT7, HUS1B, POT1, STAT4, ABI1, EDNRB, LYRM4, LHX2, LRR1, TRPM3, TMOD1, TMTC1, SUGCT, SH3GL2, ZC3H11B, GSTA3, CPPED1, LRRIQ1, ABCB5, KLF4, NCALD, GAB2, GNRH1, PBRM1, POU1F1, RALGPS2, DSC3, GORAB, ILKAP, TCTN1, HMGCR, OC90, HECW2, MTRF1, PDK4, COL21A1, MTHFS, KLHL38, GPD1L, MAP4, ADSS2, LMNTD1, ANKS1B, ELL, PRRG4, CTH, MBNL2, MRPL13, MAP2K2, CLASP1, STT3B, C4orf54, PARD3, DUT, SCARB2, LRRTM4, H2BC15, LRRCC1, PPP4R2, ABRA, RSPO3, ACP6, FHIT, LEMD3, MRPS28, PRG4, ARHGAP12, PDP1, EPHA7, CDADC1, XKR4, DIS3L2, MLPH, FAR2, FRMD4B, NR1I2, DDX42, TMEM161B, COL4A6, PLEKHG1, ARHGAP29, SH2D1B, MEF2A, VPS13B, NEDD9, SERPINI1, RBMS3, C8orf48, KCNH8, RAB11A, ST6GALNAC3, ATAD2, TNFRSF11A, DENND2A, TNIP3, TNFSF4, SOX6, CYRIB, MKLN1, DPH6, ERCC6L2, PTEN, MFHAS1, RCAN2, LONRF2, SNAI2, GRIK2, RTP3, CEP43, ADHFE1, COMMD1, GALNT13, BCL2A1, SOX2, STK24, ATXN1, ERP27, FST, MMP7, RAP2B, NTM, COLGALT2, DYNC1I1, TAC1, TNFAIP3, SIRT5, UGT2B7, RAB28, NOL11, NAT8, PTHLH, RAD54B, CD55, LYST, PBX3, COL14A1, CASP12, AGPAT4, SPINK5, CCN1, CORO1C, COL11A1, PPM1B, ATG4B, SYCE1L, C5orf46, DAZL, TYW5, SACK1B, ABL2, RBPJ, CPB1, KCNN2, CYTIP, TFG, ARL4A, FBXO15, SPCS3, SGCD, PPP1R3C, YIPF4, CDCA7, TMEM131, SLC6A20, MOCS2, MLLT3, TNC, TEX35, MTMR4, EDEM3, TEX14, GRAMD2B, KRR1, DNAJB4, ACTL7B, ST7, CALM2, CIT, VDAC1, MOK, SAMHD1, TMED8, RGS5, LRRC4C, ROBO1, TMEM215, STAM2, TXNRD1, COPS8, CTSC, NSMCE2, TM4SF20, MYOZ2, NLRP10, GPR37, BMP6, ATP8B4, ALKAL1, OXCT1, MNAT1, LYPLAL1, NPFFR1, NCAM1, RPE, SOX5, PNKP, CENPU, CACNB2, SYNE1, PADI4, ARL5A, CUEDC1, OGFRL1, C1orf105, SLC1A4, CADPS, LRP12, EYA1, DAAM1, IL1RAP, RPS10, GSDMC, PLEKHA5, MAB21L1, C1GALT1, MSH4, HTR1F, BCKDHB, CLDN23, CNTN6, TMEM87B, GPAT3, GMPR, RAP2A, ADAMTS3, SGCE, MEGF9, ARSJ, TTL, MTUS1, CCDC148, E2F5, ZFYVE1, ANKRD44, RP1, EDIL3, MFSD6, SEL1L2, CCDC152, COL5A2, CEACAM1, RIMS2, PREP, XYLB, GRAMD1B, SKIC8, BMPR1B, ABCB10, MGAT4C, ABHD6, FBXO11, CHRM5, ARID1B, SRFBP1, SPOCK1, DTNB, COL1A2, AGO3, GAS2, SORCS1, OR7A5, LRP2BP, MMADHC, ATXN7L1, RAPGEF2, RABGAP1L, OXSM, RHBDD1, NECAB1, SCCPDH, STK3, CTLA4, WNT2, AGPS, ENAH, ARHGEF3, MREG, TRAM1L1, GEN1, ANXA5, TARS3, TMEM67, TMOD2, LOXL2, TENT5A, VAMP4, CXCL8, XRCC4, SPEF2, DENND1B, RBBP5, ETNK1, SLC40A1, KCNV2, SPATA31D1, CKS1B, RHOU, ST6GAL1, PTPRO, SLC38A9, KRTAP24-1, NAA35, SLITRK1, MACF1, HTR1B, SEPTIN10, THADA, POPDC3, GNAT3, GPR150, FHIP1A, RPS29, MINDY4, DCBLD2, DST, ZFAND6, GKN1, HTR2A, LIMA1, CSNK1G1, PI15, BCAP29, HRNR, MYRIP, CILK1, PPP1R2B, GARIN2, PRKAR1A, PIK3R1, ELOC, EGR2, FSD1L, MAP1B, APLNR, PLSCR5, TMTC2, OR2AE1, SORBS1, PDZRN3, CLDN24, PAM, MYO18B, DAG1, NDUFV2, SEMA6D, PDE7B, BCL2L13, FRS2, ABCA13, FIGN, TRIM9, NAA30, BEST3, DTNBP1, ASB7, ANKRD46, PPARGC1A, SCG2, CACNA1D, MORC3, HPGD, KLHL24, RSU1, RAB3GAP2, HHAT, RPL21, HMCN1, BCAS3, PIK3CB, PARVA, EOMES, PUM2, SCN7A, MZT1, TMEM135, DISC1, PALM2AKAP2, KCNA5, EML6, FTMT, RFX8, THUMPD2, SOSTDC1, ZFYVE28, SHH, NHEJ1, RNF125, AGAP1, QPCT, GHSR, CTNNA1, PYGL, TAB2, VAV3, KLF9, PCDH9, ACP7, ANXA3, RAD1, SWT1, PALS1, PTPRK, MME, FMN1, AKR1E2, TRIM42, PAPSS2, PPP1R21, PPDPFL, RNF217, PRP4K, KCNJ13, USH2A, P2RY1, AIM2, NMI, RETREG3, DAPK1, GFPT1, MAST2, BBS5, INTU, CHD7, ATP6V0A4, FSHR, CNTF, TSC22D1, ST6GALNAC2, TYRP1, NUDT9, RPS6KC1, CD226, SUCLG2, WDFY1, PELO, SLC10A1, SP1, CMSS1, CHAMP1, ADAM23, DEPDC1B, CCDC190, SH3BP5, SEMA3A, FTCDNL1, FAM217A, AAK1, ADCY8, RASSF9, C6orf118, ANKFY1, TEX2, GDAP2, GALNT2, ANP32B, FBXO7, FIS1, LSM14A, JPH1, PELI1, ETV1, SLAMF1, TGFBRAP1, CLIP1, FAM168A, CLASP2, MED9, AKT3, ASF1A, RC3H1, VIP, MGST2, RARB, ATIC, SPIDR, NHSL1, USP24, RHOJ, FRMD5, GTPBP1, OMD, TMX4, SESN1, HDAC9, CSTF2T, TIAM1, BCL9, TEKT3, KRTAP2-3, PLEKHM3, KRT37, DAPL1, COL25A1, ANXA2, KRTAP2-2, MYBL1, CALCRL, EMC2, CBLB, EYA3, PPTC7, TANC1, GDNF, LIMS1, SLITRK6, DSP, LRRC75A, UGT2B10, TYR, TBC1D19, CHST11, ZCCHC7, LPL, GBE1, SLC10A2, NCOA7, STMN2, DISP1, MACROD2, CCL25, NCF2, CENPK, OSR1, ASH2L, ARL4C, CNR1, QDPR, TIAM2, XKR9, ZNF827, SAMD9L, GET3, ADAM9, ZNF326, SPRY2, ZBTB10, PLEKHS1, PARD3B, IFI16, ART4, CIMIP6, FYB1, SLC35G2, PGPEP1L, TOM1L1, DYNAP, FGF14, IQCM, FAM222B, EPS15, INSIG2, LBR, NMBR, CCSER1, TEAD1, PRKCE, CRPPA, CFLAR, ANK2, ZNF704, GLIS3, NPR3, DROSHA, CACHD1, MED19, PRKD1, LYPD5, TLX3, CDH18, RDH14, MAPK6, HEMK2, ATG13, MIMS1, WASL, PTPRG, PINX1, PPP1R17, ATL1, TYMS, SPC25, CD200, PURG, NUP35, ESRRG, TCF7L2, ANKRD28, USF3, MED30, ASCL4, ACO1, PTPRQ, SEMA3C, LAMC1, UAP1, MAP4K4, TMEFF2, EXOC6B, NKAIN3, ZNF385B, RAB27B, ICE1, SRBD1, UGP2, SPRED2, MDGA1, CCDC171, SLC16A7, SLC16A4, VGLL4, BHLHE40, PRKAB2, EPHA3, TGFB2, KCNS3, SLC35F5, NRSN1, FTO, SETMAR, TGS1, JARID2, MAP1LC3C, UBE2U, DAB1, RAD54L2, THOC1, SMIM30, LAMA2, KCNC2, ROCK1, FERMT2, ADTRP, C9orf57, ZBTB24, STOML1, ARHGEF26, ADAMTSL1, VTA1, VPS26C, ABCG8, OPN5, CPS1, UBB, MOB1B, B3GALT1, SCFD2, HMHB1, FNIP1, CUBN, CCNL1, COL6A3, RIMS1, CRB1, BANK1, PRRC1, PARP8, GOLM2, BBS12, TMEM196, MYL11, SHISA2, DLD, EXOC6, ALKBH3, OR10AD1, CACNA1E, TWIST1, CBR4, RASGRP3, RAD51B, PEG10, P2RX7, P3H2, SEMA3D, SPAG17, LRIG3, APOA1, NDUFA5, DACH1, CMTM7, ATXN7L3B, FGFBP2, ATP5F1C, SNTB1, GABRB1, CWC22, MYO10, FAM78B, RAPGEF4, CD247, RNF182, ZNF462, N4BP1, LAMP3, TLE1, PDGFC, CHN1, MYO3B, AGPAT1, IGF2BP2, ETNPPL, CADM2, SH3YL1, SLC7A14, CD83, TANC2, HIPK2, SAMD5, ADAMTS17, DMAC1, SVIL, FNDC3A, RBMS1, CPED1, NREP, FOXC1, BSPRY, FAM133B, RAB32, FAM13A, OSGIN2, ACTBL2, KIF13A, TEX47, NAALADL2, MICU1, ACTR3, CENPW, MYPN, DMD, TSEN15, TRPS1, CFAP20DC, CD2AP, USP13, TMPRSS11B, HNRNPL, PPP1CC, TMEM38B, LRRC70, ARID3B, HERC3, C1orf21, WDR70, FAM76B, KLHL41, SNX10, SCN1A, MTMR6, PCMT1, INPP4B, CGGBP1, SHROOM1, TNFSF18, LDB2, MICAL3, XRCC5, OTOR, JCAD, CDC42EP3, PMFBP1, DUSP10, FRZB, GC, CERS3, RELT, EFEMP1, DCLK3, GRIP1, ZFPM2, PAG1, C4BPA, MGLL, PPP4R3C, DENND1A, MEGF10, MATN2, CAP2, TRIB2, ECT2, USP34, SMYD3, PRSS23, ZHX1, FAM228A, EIF3E, LMO1, PCMTD1, HECTD2, SLC22A23, RCL1, SLCO5A1, SLAIN1, GDA, GADL1, RHOQ, CECR2, C10orf90, BTF3L4, MAP4K3, LEKR1, AKIRIN2, RAB3B, URI1, AGA, MXI1, NEUROD1, DIP2B, TMEM171, ZCCHC9, RNF175, FHL2, SH3RF2, TEK, KLLN, POU5F2, CDK6, MROH9, IQUB, SYT1, HSD17B3, ALCAM, KCNH7, BTRC, LRRC40, ITGA6, ENPP3, EXOC2, BTBD3, DCSTAMP, HELB, CELF2, OXR1, PDE5A, SLC4A4, CDH19, NAMPT, ROS1, B3GALT2, GTF2F2, OVCH1, MITF, XPO4, SLC35G1, RGS20, MDFIC2, SYTL5, TRAK2, EVI5, TRIQK, MYF6, AOC1, PRR16, FMNL2, ZNF608, EFL1, IL1R2, CCN3, S100A10, COBLL1, CTNNA3, AKAP6, ERVFRD-1, MEF2C, AASDH, HBS1L, CNGB3, PLXNA2, ZNF860, OR9G1, GRM3, BCL2, PLEKHG7, KCMF1, ARRB1, UGT8, STMND1, CCDC71L, MAP9, STARD13, FASLG, TTC39B, MMP8, GRIN3A, KCNJ2, SULT1C4, LOC100996750, KDM4C, TGFA, SOWAHC, SND1, ECHDC3, RGS4, MPZL1, INCENP, HAAO, CDC7, RFC5, FARP2, DUSP22, DTWD1, RAB2A, SLC10A6, ADRA1B, CMAS, CAMK4, SLC2A8, TRIM2, STH, CD36, SMIM20, RNF43, CXCL1, TRAF3IP2, AFG2A, ASB4, GPR22, FAM117B, ZSCAN21, LHFPL2, SOAT1, FNDC3B, MPND, APLP2, UTP20, TMEM131L, PON1, RNF144A, ANXA1, PDE8A, SLTM, FCGR2A, HAS2, RCAN1, ANO10, POU5F1B, MAP2, AK5, ZIC4, RYK, NBEA, SMC5, TPD52, DHRS9, SLC30A10, UNC13C, FOXN2, NRIP1, ATXN7, APBA1, MMP16, NRXN1, CNST, CLIP4, NTAQ1, DOCK10, DNAH14, CACNA2D1, CDKAL1, MARCHF3, ENOPH1, EPB41L5, NR5A2, TRIL, DGKI, MS4A2, ARMC9, RALY, RASSF10, CRP, RUNX1T1, GPM6A, SH2B2, ARK2C, SCN11A, THBS2, CEP295NL, CDH11, ANKRD50, SGK3, ATL2, IL16, WWP1, UPP2, GALNT5, ARHGAP15, FBXO4, ENKUR, FLT1, PSD3, CXCL6, DPT, SH3GLB1, TRPM8, RTP4, UTP25, HAPSTR1, GALNT1, ARHGEF28, CD180, CGN, CSN3, VRK2, AKAP9, GCNT2, PSAT1, FGF7, DNAJA4, TES, TSPYL6, ISL1, PPP2R1B, SSUH2, ZFHX4, NYAP2, SLC2A2, DCAF1, CDKN2B, QTMAN, DUSP14, RB1CC1, ARMC1, SORL1, DCLK1, POU2F1, PYM1, TMED10, GLS, PLCL2, WDR72, LCP1, MAP3K13, PPP2R2B, EMSY, UBAC2, MTERF1, ADAM12, CSNK1G3, TMEM178B, PCGF5, PJVK, TRHR, NEDD4, OR5K2, PLK2, KANK1, AVPR1A, PHOX2A, GTF2A1L, EPM2A, TYW2, ST3GAL6, ALG10, PTN, SERPINE2, FCHSD2, NEMP2, C7, PID1, C9orf85, PLSCR1, DGKB, COL8A1, VAPB, PPFIBP1, ARHGAP31, LRRD1, TMC1, CSRNP1, DYRK1A, NUCB2, ZNF280B, CHD1, TNXB, ULK4, TMEM207, KCNIP4, NRXN3, DESI2, PPP1R9A, MRPS30, PHLDB2, PLA2R1, ANGPT1, LAYN, LRP6, SOX4, RGS1, CSRP2, UBASH3B, SIK2, KRCC1, ABCB4, PRDM1, CRISPLD1, LRRN3, MRPL22, TJP1, ALDH1A1, TNIK, RGS17, CDH2, SNRNP48, MC3R, VDAC2, ASTE1, PDE4D, AK2, CENPX, AASS, KCTD8, COL4A1, ZC3H12C, SLC28A3, PGM1, STAU2, FLRT3, RRM1, CLDN14, PCDH10

Column: 41467_2021_25326_MOESM7_ESM.xlsx-3_of_4_C_R_peaks_RNA_seq_UP-Overlay_of_genes_with_3_of_4_C_R_peaks_and_upregulated_in_RNA_seq_in_siSALL4_over_siCtrl
Caption: It has previously been reported that SALL**4**  Supplementary Data 4
Genes (182): SNX7, SYNE1, CDC42EP3, B3GALT2, VTA1, ITGA4, P2RY1, SEMA3C, CD55, DENND1B, MAP4, TMEM47, MET, HIPK2, SLC4A7, MMP8, SLC35F5, VGLL3, ARL4C, MARCHF4, CNR1, TSC22D1, LMO7, SYT1, S100A10, SPCS3, UBAC2, CACNA2D1, STK3, ADAMTS17, MBNL2, SPRY2, SGMS1, ALDH7A1, ANXA1, SPAG9, PDGFC, NR3C1, DCLK1, BCAR3, FAM117B, BCAT1, PTPRZ1, MAP4K4, PARD3, NLRP10, PRKCE, STARD13, PRSS23, PAM, SEMA3A, CALM2, MAPK8, TAB2, ACVR1, OGFRL1, ITGB1, SAMD5, PRR16, CTSC, P3H2, TXNRD1, MACF1, CHSY1, LYPD5, HDAC9, RBPJ, HAPSTR1, SH3RF2, MARCHF3, ISL1, NAV3, MAP2, DAG1, ANO10, CHSY3, CGN, ALCAM, DLC1, SUCLG2, MYPN, LOXL2, SPOCK1, MYBL1, LIMA1, USP6NL, ANKRD28, NUP35, DENND2A, PTPRK, TNC, ATXN7L1, MATN2, RNF43, RALGPS2, ITGA6, CFLAR, ZFHX4, LRP12, CILK1, PLK2, ZNF608, TRPS1, KRTAP2-3, SLITRK6, ERCC6, COL4A1, RIMS2, LAMC1, ARID5B, CNST, SSR3, RFTN1, PPFIBP1, TARS3, PACS1, FLRT3, BNIP3L, KLF4, CLIP1, ARHGAP29, TGS1, ATP2B4, NEDD4, ARL4A, MEIOB, NTM, IGF2BP2, TGFA, SLC8A1, ABL2, FMNL2, FLT1, MEGF10, TMX4, DTWD1, CD83, CPPED1, CAPZA2, SYDE2, ANXA2, MICAL3, TGFBR2, UAP1, YWHAQ, GLS, PTPRG, SEMA3D, MAP1B, GTF2H5, CHST11, DISC1, PIK3CA, CUBN, COLGALT2, RGMB, ABCA1, FOXN2, CDK6, GADD45A, COL13A1, FAM3C, ZC3H12C, PBX3, CDH2, SKIC8, HEMK2, LRRFIP2, PARD3B, DUSP6, MAPKAPK2, TTL, ADAM9, CAP2, ADAMTS9, CBLB, COL19A1, CDK5R1, WDFY1, RAB3B, KIF13A, ANKRD46

Column: 41467_2021_25326_MOESM7_ESM.xlsx-3_of_4_C_R_peaks_RNA_seq_DOWN-Overlay_of_genes_with_3_of_4_C_R_peaks_and_downregulated_in_RNA_seq_in_siSALL4_over_siCtrl
Caption: It has previously been reported that SALL**4**  Supplementary Data 4
Genes (120): DCT, PI15, HAS2, FAR2, ASB4, WIPI1, ROBO1, KRIT1, MTMR4, GADL1, LRRD1, SORBS1, ZNF365, TRIB2, QDPR, PEG10, SERPINA3, DOCK10, PLSCR1, PGM1, C1orf21, HFM1, MITF, CTNNB1, TRIM2, ARMC9, PLA2G4A, TCTA, RAB38, PLXNA2, RGS1, TMCC2, SPTBN1, QTMAN, ID2, LHFPL2, IL16, TMEM135, DNM3, AKAP12, PPP2R1B, PHACTR1, DEPDC1B, BBS5, CSGALNACT1, CDKN3, SCCPDH, NPHP4, KCNS3, PPP3CB, CSRP2, NHSL1, PRTG, ALDH3B2, CEACAM1, KLLN, C10orf90, NREP, PPARGC1A, GPRC5B, INCENP, MTUS1, TYR, RAB28, RELT, ADAMTS3, POPDC3, STK24, LBR, CDC7, MREG, CXCL1, BCL2A1, ABCB5, BCAS3, CRISPLD1, TRPM8, QPCT, TEX2, LPAR6, EYA1, DYNC1I1, SERPINE2, DESI2, FDFT1, TMEM38B, COPS8, ACO1, TNFRSF19, GRAMD1B, COBLL1, TRIM9, GCNT2, DNAJA4, MFAP3L, SH3BP5, LONRF2, MYOZ2, SEC63, MDGA1, LCP1, FOXC1, SH3GL2, STXBP1, ZFAND6, VAV3, ALDH1A1, FZD1, ANKFY1, EPM2A, SCFD2, MED9, ARHGEF3, CACNA1E, HMCN1, NCALD, PLEKHA5, TMEM67, CD200, SLC26A4
